Gene lists read by software from the paper's tables and supplementary files (Rummagene). Names were converted to human gene symbols, whatever the organism studied; row order is not kept.

Genes (12): BPGM, COBLL1, CSF2RB, CXCL10, DKK1, GSE1, HEMGN, MAFK, MBNL3, PHACTR2, SERPINE1, TRIM10
Column: btaf475.nxml-Table_1-Dataset

Paper: PMC12449248
